Gene lists read by software from the paper's tables and supplementary files (Rummagene). Names were converted to human gene symbols, whatever the organism studied; row order is not kept.

Genes (2292): SNX21, ZNF34, KCNH3, TIA1, NAP1L3, CDS1, SAV1, TRNP1, NUAK1, DIPK2A, MRNIP, OSGEPL1, ARL5B, IRF3, CHD1, ING2, KCNAB3, GRAMD1B, TRIP4, SLFN5, TNNC2, SPINK2, MSL2, SPAG16, VPS11, VWDE, N4BP2, CNTRL, ATOSA, METTL2A, ATF6B, CDH12, BRWD3, POTEF, CADM4, POGZ, CAPN7, LIN52, SLC35E4, GABRB2, RAB40A, TMEM74B, OSBPL6, INTS6, CEND1, USH2A, XRN1, TMEM8B, SLC35D4, UTRN, LUC7L, MICU3, SACK1D, NT5DC1, ZNF672, FASTK, ECD, NR2F1, APOL2, MFAP3, RET, GPR107, SLC25A37, RPUSD2, MTAP, PCDHGC5, ENTPD7, CCPG1, SBSN, RASGRF1, ARID2, NAGPA, SPINK8, DDI2, ZNF443, STRBP, ATP1B1, CUX1, NOX3, DDX5, ZSCAN9, ARID3B, TBR1, DSP, P2RX6, STX6, ZNF142, LURAP1L, SCAMP1, SLC38A9, COL19A1, CEMIP, ZNF8, ITPR1, SAMD5, CADPS2, DTWD2, KCNA1, SPIRE2, TPRKB, ZNF35, TRMT11, OPN3, ALOXE3, TAF11, UBP1, ASAH2, TIAM2, ATP6V0A2, RPSA, ARRDC3, DCLK3, UCHL5, DNAJC5G, ZBTB1, PLEKHO1, MAT2B, ASTE1, PPARGC1B, PEX1, BMP8A, ZNG1E, PDE7B, BAK1, MPHOSPH9, ASTN2, SPAG5, WASHC2C, FAR2, UPP1, HTR1F, CNTN5, TLCD3B, ANKRD29, ELAVL4, CCL27, PRR14, TRAF6, TSHZ1, RSKR, ZNF782, TMEM67, SLC24A2, SETMAR, GPRASP3, CHRNA3, MATN4, JMJD6, FBXO33, CALML4, STAMBPL1, ZFAND1, DLG5, ZYX, KRT222, KLF9, ZNF398, FAP, MINDY4, NT5M, GRIN2A, RGS16, SREK1, STPG1, ITGB3BP, GLS2, CNTNAP5, PLAGL1, PIK3CA, SULT1A2, NYAP2, DDX19B, GOLT1B, TRIM13, JAM2, CCDC136, ORC2, PFN4, MGST2, ZNF197, TMF1, HSD11B2, CALML6, KSR2, FHDC1, CCDC152, FRY, ANKRD37, ZNF223, POLR1G, MCM8, HSPA4L, SEMA5B, TAS2R20, CCDC7, FBXL22, CELF2, TAS2R10, ZNF37A, RSPO2, PLK2, H4C2, SARM1, SLITRK3, PI4K2A, EML4, SLC25A41, NR1D2, PCDHGB1, PCDHB11, PIGC, KCNMB3, ZC3H4, SLC5A6, PTX3, SORBS3, STAC3, ZKSCAN4, ZMYM4, STAG1, STAC2, USP16, JAKMIP2, EFHD2, SMPD3, PROSER3, ZNF555, MSRB3, SETD7, MYLK2, ZFP37, PATL1, ZNF669, MCF2L, PDZD8, CADM3, LEMD3, INPP5B, TEPSIN, TRABD, STX19, FLT3, TMPPE, ARL4C, RNPC3, TAS2R9, SMAD7, MAP3K10, FOXO3, MIS18A, DNAI3, PCDHB12, SLC6A6, HS3ST1, STARD5, MIA3, AOPEP, ZNF491, FBXL4, ERICH5, DRC2, ZNF324, SLC25A17, LRRN3, GK3, LGI2, C4orf33, KCNA6, ZNF33A, LEO1, AP4E1, AKAP10, CRISPLD1, PROSER2, BLTP3B, CEP120, ZNF670, CDKN1B, PDPN, GPR63, SRL, ZNF284, LGALS13, STAC, PHF12, ATP8B1, TBC1D4, FANCC, ZNF836, ARK2N, CDK5RAP2, ZNF547, ANKZF1, DHX35, PDE4B, RASA3, RWDD1, PELI3, SGCZ, ARIH2, PIM1, GRID2IP, NME7, EDEM3, MLLT10, MIER3, USP33, FAM167B, HIVEP2, PHYH, PPP2R2B, FASTKD1, TCEAL1, PDCD1, MATK, ING3, GRHL2, VCX2, AIFM3, PRB2, NOM1, KCNA5, ETV4, PLCB1, LIN7A, ZSCAN12, KCNIP2, ORAI3, DPT, MRPL33, HOMER3, ITGA11, IFT54, MXD1, CLMB, PHF19, OR2AK2, SERAC1, RGPD1, WHRN, CHFR, CSNK1G3, KCNA3, SCN1A, MPZL3, SPNS2, UBA3, IL17RC, RND1, PRMT7, SETD6, TANGO2, ODF2L, SACS, HSD17B11, ZNF718, ALG3, ARHGEF7, SIKE1, SUGP2, MTCL1, CCZ1B, CCSER1, PCDHGA5, ZBTB34, OVGP1, GSAP, L2HGDH, GPR161, NEXN, ZCCHC3, LRRC8C, CCR10, SANBR, PRKAA1, KRTCAP3, NAB1, SLC22A10, MAML3, REEP5, FOXN3, COL7A1, ERVMER34-1, FAABTP, CCDC184, OR4N2, VCX, RGS7, SPACA6, BTN2A2, DNAJC25, GID8, PHACTR2, SCRT1, KPNA5, PPARD, MYO19, CEP76, SRPK1, CARD19, ZNF280D, ANKH, CARD9, CNTLN, IGDCC3, CCDC174, VPS36, CEP44, TTC29, PLEKHA8, ZNF541, PCDHA11, MBD2, LANCL3, TBC1D8, CLCN2, H1-4, REL, KCNA2, ZNF322, FAM156A, ZNF318, ANKRD62, NCOR2, RPIA, H1-1, HEATR4, RSRP1, AHI1, FNDC4, KCNRG, DEGS2, SIX4, GSDMB, NOP58, GNRH1, PHTF1, PLXNA4, TNRC6A, ABCA7, FANCM, MRRF, IFNA4, EEPD1, C5orf24, RGPD4, RMI1, TAS2R14, RALGAPA2, PACSIN3, ZNF300, GLCCI1, PTH1R, PRRT2, FRAT1, PMFBP1, H1-3, KNG1, LTV1, KLHDC2, WNT3, NECAB3, PTEN, GGT7, EPN3, ECSIT, DIP2A, IFI27, SLC24A4, HELZ, CACNB4, GART, SLC9A1, LYPLA1, TRMT61B, TTC21B, MPP7, RORA, NOP2, PIM3, PURA, SEMA6D, RSBN1, CCL1, CHD8, DHX16, BRINP3, TMEM86B, EEF2K, DQX1, DUSP8, H1-2, LRFN5, TRIM54, MAP3K8, CFAP91, TDP2, ZNF365, HSD11B1, STOX2, GFRA2, TRIM32, ANKRD26, FADS6, CYP4B1, LRRC4B, IGF2BP3, PPM1J, PPM1D, PTPRT, MEF2A, BEND7, RNF39, PLEKHA6, GAS2, RASSF6, XKR6, RBFOX1, RARG, BHLHE40, HELB, EOGT, CYB5R4, LIPI, MCF2L2, LIAS, HAPLN4, MYNN, GPHRB, SZT2, SENP7, LRRC38, C7orf57, OR2M3, ZNF768, FAM78A, HAUS5, HYCC2, PIGL, AGO1, CDKN2AIP, B4GALT6, CPNE4, GARIN5A, DNASE1L2, NOD2, SLC39A7, CPT1B, MBD3, KAT2A, SIRT5, LGR6, NUP42, LRRC49, OR2D2, ZNF44, MRPS26, BRAT1, VSIG2, SHFL, PLCB4, H2BW2, FAM169A, OR2L8, ENTREP2, DENND4C, CEP95, UST, DPP8, MOGAT1, ST8SIA1, RMND5A, KANSL1, ADAMTS17, EYA3, CDIN1, CSMD2, ZMAT4, FBXO10, ABRACL, PRC1, SLC29A1, ANKS6, OR2L3, CDYL, NR3C2, PANX2, TP53AIP1, PPFIA4, STAM2, SMC2, SRRM4, VWA8, SLC5A4, DDX55, NUP210, SPAG4, NEK10, ABCB10, DSCAML1, BCLAF1, GREB1L, PAK5, TMEM267, SUPV3L1, C11orf52, RHNO1, JCAD, TMEM39A, SLFN11, ULK3, VPS37A, RBAK, LRRC55, ANKRD49, PRORP, TUBD1, TSNAX, ABCD2, PRL, TSTD2, SPIDR, GRIN1, FGF18, NOP53, ITIH1, PER1, LENG1, USP53, RSAD2, RAB11FIP2, ARNT, HAPSTR1, TRIM33, METTL18, GUCA2B, UBR2, SMYD4, ITFG2, ATG4A, AP1G2, MRPS5, ILDR2, ZNF273, ASPSCR1, KCNH6, KBTBD12, REEP2, ABCC1, FGF13, SMCO4, CACNG5, MYO5C, ATP8B2, SERTAD4, NPAT, SLC4A8, SLC22A5, KCNC1, PTPN2, PAWR, IL7R, SYNE4, AKAP1, PTCD1, ZNFX1, SCN5A, RSAD1, CDC42EP3, NPIPB3, MYT1L, TUG1, CAMK2N2, ZNF586, PCDHGA3, FPGT, GON7, SLC15A4, CCNA2, ENPP3, TTC39C, FBH1, SASS6, CCDC169, TNK1, SLC4A10, CCDC61, ROCK2, FSTL4, PGC, SLC16A6, CCNJ, PRR16, SYN3, KRABD3, IL15RA, SPIN3, USP28, ZNF615, PPP1R10, GNGT2, CEP162, CMYA5, GLA, ANAPC4, CCNL1, MTFR1, FAM222B, HDAC8, AGO3, ZC3H6, H4C9, UBAP1L, NDUFAF6, ZNF77, LRFN4, RBBP5, USP38, MAP3K19, SULT4A1, BMAL1, LRIT3, KNDC1, RBBP8, XYLT2, ZNF268, GTF3C2, MRPS30, OXGR1, INPP5E, LPAR2, MTG1, LGALS12, CLEC2B, SORL1, PECR, FOSB, PDE10A, KHDC4, HPSE, PDE4A, TUT7, ENPP5, GLMN, ZNF12, CAMTA2, GEN1, ST3GAL5, SLC47A1, RNF6, THEM4, ACTR5, ZNF502, ZNF792, DSCC1, MRS2, NDUFS1, GPR180, IGFBP2, NAT9, HAUS4, PLCD4, EDNRA, PDSS1, PLCXD1, CORO6, THAP1, TSHZ3, LDB1, ACVR1, TRIM52, TAS2R30, RXFP4, SETDB2, GPX7, DAXX, MINDY3, MAP3K9, DLGAP2, RAPGEF6, LOC728743, PPIP5K2, TBC1D1, GLRB, ZCCHC14, BRSK2, ZBTB8A, ZNF454, PAN2, HEATR3, PLGLB2, EIF2S3, CATSPER2, CCDC14, IRF1, TGM1, DBF4, METTL15, ZNF385B, ADAMTSL1, FGF7, INTS9, CSTF2, EEF1AKMT2, RAPGEFL1, PLEKHG1, IRF2BP1, CRTAC1, URGCP, CRIP3, SLC25A44, TENM2, GALR1, PAM, ADAMTS5, USP13, EMSY, JAKMIP3, LMO7, RTKN2, MTBP, ST3GAL6, ZBTB43, SPTSSB, RHO, IL1RAP, PIAS2, RBFOX2, VIPR2, MRPL34, ADAM9, GPR137C, PDZK1, MAPK8, SAFB2, TAS2R13, STON1, TRIM37, PVR, RNF212, TRMT2B, IFRD2, GPHN, STAU2, TSLIG1, CKMT1A, XIRP1, PRH2, RELL2, PENK, ECM1, ZDHHC2, EMILIN3, RPGR, RP9, CALCOCO1, C12orf57, OSBPL2, H3C1, SPINT1, ABCA5, TCHP, ADAMDEC1, ENKD1, JAK2, EIF5A2, CPSF1, CAMK2G, SLC43A1, SETBP1, MAMDC2, SDHA, FEZF1, ZNF20, UMODL1, PLAGL2, DCP1A, FAM3C, TEAD4, TAS2R5, MAGI3, REEP6, CTNNB1, NPIPB15, PARD6B, ADGRA1, MIX23, HSF4, LIN9, WDPCP, ZNF773, SV2C, DUSP7, DPH7, JAK1, PCDHA5, SCAF11, ARMCX4, RUNDC3B, KIAA0586, RBM15, STARD10, LYST, LAPTM4B, IGFL2, CMKLR1, CLVS1, CCDC126, HAS3, FAM110A, SRSF11, INA, SEMA3E, GSE1, TBC1D30, SERGEF, SLC38A6, ST8SIA4, DENND6A, DCPH1, MANSC1, COQ2, SOX15, SEMA4C, CFHR3, ZNF133, LOXL2, NXPH3, PTGS1, DNAAF5, CMPK2, ANKK1, SHROOM2, PRSS56, PPP1R16B, ELOVL7, SLC38A2, TMEM45B, PPP3CA, FOXP2, RABL2B, CFHR4, PSMG2, TRRAP, ARHGAP9, TRIM44, UNC13B, CHN1, YBEY, STS, SLIT2, PAQR9, YY1AP1, MCM3, SAT2, FLRT2, SCNN1D, SGIP1, PHF14, RNF168, DUSP5, ANKRD23, PSMD6, TBL1X, NAALAD2, PAPOLG, CITED2, GPR61, BMP8B, NKIRAS1, ITM2A, CLGN, PTK7, DMP1, PRMT9, GIN1, NOP14, H3-3A, RPRD2, PTPN4, PCDH11X, C1RL, SDR16C5, ZFP3, ZNF692, FBXO45, TRERF1, PSPC1, TSC22D1, ATP1B3, MARS2, BACH2, HDAC7, L3MBTL3, ZNF490, ANKRD45, PRIM1, RFX7, ODAD3, DND1, PILRA, TUBA8, ALKBH8, TPP2, ATG16L1, KDM4A, MRGPRF, SUN1, POGK, POU3F2, MITF, ZNF839, EDIL3, CCSAP, RNF43, NBPF3, CTTNBP2, MMP3, BRAF, PTPDC1, PDP2, ZNF567, SCLY, ZRANB1, OXCT2, NKAPL, TRIM9, ZNF638, ATP2B2, PDE7A, RBM4B, EXPH5, SUZ12, CHRNA2, GGA2, ARPP21, ZNF225, HSPA14, IDI2, PKD2, JPH3, CEP295, PPIL2, FAM135B, ASAH2B, RCL1, TMEM81, HDHD3, METTL17, LRRFIP1, MAS1, CTIF, DDHD2, HIPK1, KLHDC1, VWA2, RNF144A, PAG1, P3H1, GGTLC1, FSTL1, BCL3, HECW1, PCP4L1, SPAG1, LEAP2, PLA2R1, ZFPM2, C2CD5, LAT, ADCY9, WDR90, MAB21L4, PLGLB1, CACNG2, C1QTNF1, USP36, KDF1, CNKSR2, CPNE9, LMLN, SAXO2, UNC13C, ZNF540, MRPS31, ABTB3, ANKRD24, RPRML, NFKB1, UBL3, BTBD3, SPAG6, H4C5, SLC35B4, RCN3, TCERG1, GPR85, HDAC4, MDM2, CMBL, LPCAT4, PMM2, MBTD1, BACE2, PCGF1, TTC28, HCN1, CLDN5, EPHB1, WFDC2, SENP6, PXDNL, MROH1, NR2C2AP, CHIC1, TCTN2, CIAO3, FTSJ3, USP45, CKS2, SCAMP5, RASD2, TMEM38A, OSGEP, OR5AK2, PLPP7, SLC4A9, DXO, GNB3, PAXIP1, RFX5, NUF2, IGFBPL1, UPF2, PDCD7, PPP1R15B, RPS6KL1, RPS6KB1, ARSG, TSPAN1, ZFY, CEP135, EMB, TMSB15A, ZFAND4, RICTOR, TAFA2, SMC1A, SLC35A1, MINPP1, EIF2A, SOCS2, ADAM23, NHLRC4, UGDH, FLRT3, PKD1, SLC45A4, FAM133B, C1orf174, BBOF1, SLC22A23, TFAP4, RABL2A, ZFYVE28, AURKA, ZNF654, KRI1, DUSP1, ANKRD16, FBXO32, MBP, EIF4E1B, HAUS3, ICA1, SRSF5, TENT5C, FAM13B, MCF2, ST3GAL2, PLEKHH3, RBM22, MID2, TUBE1, RHOBTB2, SRCAP, FOCAD, MYH7B, STPG2, TYW1B, ADGRL2, SLC12A8, EPB41L3, MTFP1, SLC22A17, ZSWIM5, ABCA9, DCTN4, TAS2R31, PCDH7, PHAX, EPM2AIP1, USP42, BHLHE41, ZSCAN23, RFPL1, SEC14L5, BMERB1, KDM2A, CHGA, OSBP2, LRRC4, RPE, ZNF75A, DNAAF2, SOHLH1, MATCAP2, POTED, CD274, SCARB1, FZD4, HERC3, ANP32A, GIGYF1, JADE1, ZNF146, TANK, PPARGC1A, TENT2, TRPC3, CAMK1, ZFYVE19, KAT8, SPIRE1, HELQ, KDM1A, TTBK2, CCDC39, CNFN, PTTG2, COX10, SPDYE5, P3H3, FRAT2, PRDM8, KDM6B, ARL2BP, SFSWAP, ZNF385A, TRMT9B, PALB2, PDIA5, BBS7, RNF19B, TNIP1, ACAN, ZSWIM4, PPM1L, PGBD3, MDH1B, ZNF821, INSR, RMC1, RASIP1, PHTF2, LRRFIP2, EHD2, ZNF251, DDX4, RNF208, HSPB9, STARD9, CNTNAP1, CACNA1D, NCEH1, RAB3GAP2, MASP2, PAXBP1, FBXL15, WWC2, LYPD5, RFXAP, ZDHHC13, PPM1B, NDUFAF7, OR2M4, MTA2, PTCHD4, SOCS5, NFIX, EPM2A, PLXDC1, RCC1, STRADA, BRD2, PDIA2, WFIKKN1, POU6F2, LRPPRC, NR2C1, HRC, ZNF182, EYA4, NR3C1, NPM2, LOXHD1, ITGB1, CTHRC1, LRRK2, SLC16A7, MBD6, DGCR8, TOB1, STK40, PDE3A, COQ10B, PJVK, RAD52, SEPHS1, YPEL4, NFIC, CACNG8, MZF1, SCLT1, IGF1R, CFP, PRADC1, KRT3, CRTC2, PCDH11Y, FBXO21, SHPRH, STARD8, LHX9, TTC21A, PPP1R35, TIAM1, MDC1, CMPK1, KCTD3, ANK1, INTS6L, KCNT1, INSM2, CPEB4, PXDN, DCP1B, ZNF711, ABCC8, DUSP11, BCO2, CD276, ACVR1C, PRPF39, ZNF333, ANKS1A, GABRG2, PRH1, FNDC5, RHBDL3, FAM76B, C6orf47, PPP3CC, MAGEL2, KCNK12, PTPRD, RNF113A, DMKN, MARK3, PATE2, HTR1D, STK11, KLHL11, SGCG, ZBTB47, LPIN3, BCL7A, PRAC1, TSEN54, MTERF3, BMP4, FKBP7, PCDHB10, HSD17B13, GGT6, WDR33, SLC44A5, ANKRD18B, FAAH2, SH3BGRL, DEFB1, SECISBP2, NPY2R, CCDC138, KDM4B, ITPRIPL1, RCAN2, SSBP3, MACROD1, KLHL17, ZNF879, C17orf100, ARCN1, LYSMD1, ELL2, PTTG1, PRB4, FKBP5, MPP1, SLC26A6, RORB, CAMK2B, MRPS17, MST1R, XBP1, H3Y1, ADAM22, MAP3K6, SNAP25, NUP35, PIK3R3, CPLX1, COL14A1, MOSPD3, ITPKC, AMD1, ANKRD34C, INPP5F, KIF15, DNAH1, KLHL3, MSANTD2, JMY, IFT172, INSIG2, CRYGD, HCN2, RAB40C, PALS1, NME5, FANCG, CASP8AP2, PILRB, MICAL2, ZMYM2, KLC4, CHRD, SLC46A3, FNBP4, DCLRE1A, MSH4, CD2AP, KMT2E, KDM2B, CHML, TET3, ACTR1B, FES, CENATAC, BCAS4, BRD1, CELSR1, CORO7, UTP23, EPB41L1, TENM4, SOSTDC1, CHRM2, USP3, KLHL33, ANGPTL7, BICDL1, TAS2R45, UXS1, ZDHHC18, ARL5A, ELOVL4, NEGR1, ATP2B3, VPS39, RNFT1, PLOD2, CLEC16A, NR1D1, TMEM268, MYBPHL, TSLIG2, MX2, IZUMO1, MAP2K3, PNPO, ETS2, SP9, MAP3K13, IMPA1, USP2, SNED1, PCNT, KIF5C, IRS1, YY1, FGF17, KANSL2, PRMT8, GPR158, TAF3, MKNK1, MACO1, HS3ST5, RMND1, PCSK1, LIN28B, MATR3, GTF2H5, NOSTRIN, DCAF16, ALDH1A3, CXCL13, ZNF653, DEXI, TET1, GSTT1, VSTM2A, DYRK4, PXYLP1, FAM217B, RASSF4, CACNA2D2, CREBRF, NLGN1, ITGB3, RASAL2, ASH1L, AFF1, CDKL1, MAP3K14, MET, ZNF70, LRRTM1, CCDC154, PHKA2, CEP97, H4C3, AIRIM, ZNF543, PARP16, POFUT4, DHX40, ADPRH, FGF12, ASB8, RASGEF1B, THBS3, SATB1, ZNF786, ATG2B, TOX2, IL17RE, RALB, WDSUB1, KCNC3, MLXIPL, MAP6D1, LPA, B3GALNT2, ESRRG, TAS2R50, ZNF630, PPL, STH, CWF19L1, NEURL3, LNX2, REPIN1, PIF1, SYCP2, ESRRA, JDP2, LY6G5B, ZNF557, MYO1C, NELL1, ASNSD1, FMN1, DRC3, AS3MT, VIRMA, SIRT4, ZNF791, SYT6, DCAF8L2, GCNA, METTL25B, COX7A1, TAS2R8, GFM1, SLC38A1, PARP2, ARFGEF2, ZNF629, ELMOD3, ARL9, ZNF511, VPS54, TMEM132E, H2AC8, OPRD1, ZCCHC8, EML5, NRXN3, ATP13A3, UBE2Q2, FIGN, SPEG, EFR3A, TBL1Y, QRFPR, ZBTB38, MTUS2, PRR27, TBK1, ABCG2, PTGS2, SLC25A12, STIM2, ZNF740, RIMKLA, CFAP69, CALN1, CCDC146, NRG4, VSTM1, HERPUD1, ZCCHC10, LMBR1, ABCB7, SLC17A6, RBM41, TFAM, FAM43A, PIP5KL1, WDR19, THOC1, TMEM170B, CIT, TTLL6, WDR70, CAP2, ZNF165, VAV3, IGFL4, SLCO4A1, LAMA4, CPAP, CATSPERB, SNAPC4, YJU2, TBC1D19, NFYC, ZNF565, NCOA2, FUT2, TADA2B, RELT, GIT2, C18orf21, BCOR, AGAP4, ESCO1, HELLS, MAML1, IP6K2, WDR97, AIM2, MBNL2, PPP4R3B, EIF3E, MYO15A, STAT4, ZNF248, NKX3-1, TEDC2, ZNF362, SNTG1, NIPA1, CDH7, NUP160, BDKRB1, OR2M2, PASK, TBC1D31, PMS1, CCDC142, VWC2L, ADNP2, PDIK1L, STRIP2, KBTBD8, GPR19, EVL, CNNM1, DUS1L, MTERF2, CS, TGFBR1, VCY1B, DCUN1D2, LXN, RAD54B, HNRNPL, TEKT5, SCEL, PCDHGB3, ZIM2, PDPR, AMH, INTS8, CDK14, HECA, GOLGA7B, SLC36A1, H4C1, HAUS8, SMARCC1, PRKCI, SPOCK2, TNRC6B, ERO1A, C5orf22, SIAH2, KLF13, DCPS, SETDB1, BEX5, DENND4A, RYR2, KRTDAP, MFHAS1, LNX1, SH3RF2, TBC1D16, NCALD, MRGBP, GEMIN5, LYSMD4, ZNF250, NKX2-1, ZC3H12A, NFKBIA, VPS41, PIK3CB, NCOA3, SLC38A11, GABRA6, RSL24D1, UBLCP1, TSPAN13, ENPEP, RBM6, SLC25A34, NVL, DPY19L2, KCNS2, TRPM3, DSCAM, CTNNA1, C1orf162, NUP205, LRIG3, CLCN4, USF2, SPSB2, CA7, CUZD1, GCC2, CDK13, SLC12A5, DNA2, ZNF619, IFNE, PRDM2, CLN6, RRM2B, BTBD8, STRC, NFKBIZ, SORCS1, NUP54, GABPA, NUDT8, SLC35F4, ZNF224, TLE2, NEIL1, ADAM20, FRMPD4, PARG, N4BP1, CAAP1, SRSF1, RAX2, EXOG, RNLS, RTEL1, ZSCAN31, MICA, GLIS1, KIF2C, FLT4, POLDIP2, SLC38A5, NIPAL2, SLC39A13, STX8, COL11A2, MAP9, PCDHGB4, RADIL, DIAPH1, MAP3K3, CHRNA10, PCDHB14, ATP4A, CCNI, CRABP1, HECTD1, SMARCD2, ACTN4, HR, ZNF510, DIRAS1, AGO4, ATXN7, SEC14L1, IDE, CXXC5, QRICH2, SNCAIP, ZNF132, USP1, YY2, PPP6R3, SLC35A4, STK36, AZGP1, LDHAL6B, ARL13B, NPAS4, PANK1, MADCAM1, MAP2K6, ZNF180, IER2, LEMD2, REV1, MMP15, AFTPH, HTR2A, PATJ, CENPO, TAPBP, HS3ST4, SHD, FOXH1, ANKRD36C, TAF4B, MAB21L1, RNF157, NPTN, TACC3, ZNF407, NFXL1, MCRS1, SMN2, ODAD4, ADORA2A, ZNF266, CREBBP, GALE, DNMT3A, CRYGS, KALRN, ABCA6, CWC22, ALX3, IRF6, PDZD7, PREP, TTC39A, ZFYVE9, ZNF175, ARFRP1, GPATCH1, RASL11A, ETV6, RAB37, SEMA7A, TRHDE, AMMECR1, COL13A1, TICAM1, CCDC88B, GTF3A, AP1S3, SSX2IP, ZNF518A, RNF148, LRRC34, ZNF148, MXD4, ST6GALNAC1, LRCH1, PRR4, LAMC1, SLC16A4, KIF5A, SRARP, EZH2, VWC2, MAP3K5, NRN1, ASPNAT, IFFO2, LATS2, ZNF358, PRICKLE1, HSPBAP1, AVPI1, POSTN, DCBLD2, PCP4, CFAP53, TFB2M, FLYWCH2, SCAND3, CCNE1, NXPE3, ZBTB16, BORA, MCTS1, KDM7A, RESF1, SLC24A5, C9orf72, TIFA, CTSC, UBE2D1, JARID2, MMS22L, NTNG1, MEIS2, MYOZ3, UBN2, GIGYF2, NEB, KCND3, ANKRD13A, MIMS2, CTAGE6, ZNF441, IRF2BP2, SCN8A, CEP57, FCHSD1, ING1, STXBP1, FGF14, TRPM7, ZBTB21, CNKSR1, TDRD1, FAM131B, GTF2A1, TTLL5, SETD2, PTPMT1, CDR2L, MGARP, DYNLT5, ZZEF1, KRIT1, CFAP92, ZFAT, GPLD1, H1-0, LMOD3, GOLPH3, KBTBD3, OSGIN2, RAB3B, PRKACB, POU3F1, TRMU, RCOR3, H4C13, SHANK3, SNRPN, ORMDL1, STX1B, IL6R, SYT12, MTPAP, ACSL6, SSH3, DCBLD1, VCPIP1, COBLL1, UNK, MTRF1, SLC19A2, MRPL16, LCA5, CFAP184, ZNF394, HECW2, HMBS, SLC35C1, NGEF, IQUB, BID, PVALB, DGKD, DPP4, C17orf75, ZNF526, ELK4, POP1, TNNI3K, PLAUR, PLEKHM2, PPP2R5D, ADRB1, NSMAF, PCDHB15, WDR75, DCDC1, UNC79, OGDHL, ABTB2, OSBPL5, RNF126, EXTL2, ASB13, YARS1, HCRTR1, AMT, MAST1, ZNF570, RIF1, PNMA3, SSBP2, WRAP73, LAG3, ZNF30, KIN, RNF133, CREBZF, TNF, SLC22A9, SP3, TMEM145, ZFP14, ZBED4, MTMR14, PLK5, TDG, COPB2, KLHL15, TCN2, ZNF660, ZNF292, SKIDA1, ANKS3, IFNLR1, GPATCH8, POU6F1, TBCEL, TMTC4, ZNF830, CNTF, TRIM14, CRHR2, TAF1C, DDX46, CTNNAL1, TMEM178A, BUB1B, TRIM7, SERPINB9, ADSS1, HAAO, CLVS2, MAD2L1, EGR1, THSD4, PM20D2, TMEM120B, ADM, HMGXB3, PRKCA, P2RX4, PCDHB8, CCDC89, PCNX2, ATAD2, TRIM3, STAT1, OLFML2A, THSD7A, ARHGAP10, CTPS2, ZC3H10, EMX1, GFRA1, IRAK1BP1, MOGAT3, PDE8B, MPV17L, BRICD5, SPART, FZD6, BARD1, RHOT1, SYT3, FAM216A, INPP4B, TTC14, KCNJ9, ABHD13, DGKK, ATP10D, CACNG7, FAT3, UIMC1, ZNF385D, EPHA3, TRPM2, BICRAL, PAPOLB, NELFA, CNOT10, TXLNG, TTC39B, RAG1, KLF12, BAHCC1, BEND6, ARID5B, IPO5, ZBTB7A, HUNK, LINGO2, POLD3, MAPK6, DOT1L, ZBTB39, PVRIG, NPR2, B3GLCT, KBTBD2, DIS3L2, ITPK1, OR4N4, RCC2, CEP152, ACSBG2, SHMT1, TMEM229B, GRM4, EPB41, STIMATE, SRFBP1, SEC31B, TAS2R19, WAPL, MROH6, CD99L2, CGN, DDX11, TCAF2, ATP10A, ZNF620, ITGA2B, KIAA1217, COL5A1, THAP10, SNAP91, CPLX2, PTGIS, CTSA, REV3L, KLHL34, CRLS1, SFI1, TRMT10A, ANK3, TRIP11, YJU2B, CKMT1B, ATP11B, GJC1, TC2N, ABCG1, PRDM5, LONRF3, BRWD1, BICDL2, KYAT1, FBXO46, CCDC57, C2CD3, PKNOX2, DZIP1L, TDRD3, DSTYK, ENTPD4, INHBA, OLR1, SPECC1, PRRT3, TAS2R43, CCDC181, CACTIN, ELAPOR2, FBLN7, NMT2, NR2C2, ZNF446, CDK19, ATXN2, SLC45A1, SYT2, ZBTB7C, DCAF1, STXBP5L, NALF1, N4BP2L1, VAMP1, TMEM223, ALDH8A1, MYH2, CAMTA1, CYTH3, NUB1, GNAS, MYL4, CNOT6L, OPN1MW, LRR1, IER5L, ELFN1, METTL3, MACROH2A2, METTL24, POU5F2, SCN1B, OR2L2, GLRX2, SLC25A40, LUZP1, CCNO, GASK1B, CDKL2, OSBPL1A, RSRC1, ACSL3, ZDHHC5, MCPH1, CUX2, FGF9, COG2, ATAD2B, STK11IP, ZNF287, GATAD2B, DLGAP1, WNK1, GDPD1, GLB1L3, MIS18BP1, NACAD, PPP1R3D, ZBTB2, BHLHE22, FAM20A, HES6, BLTP3A, ZNF136, C20orf96, FAM20C, PMAIP1, VMP1
Column: 41467_2018_3811_MOESM3_ESM.xlsx-AHBA_n6_diffExpr_Cort_Counts-Vis
Caption: 2587, somato/motor = 532, ventral attention = 30, dorsal attention = 39, control = **1**  Supplementary Data 1

Genes (28): GNG4, KLK7, RASGEF1C, LYZL4, AMIGO2, DCSTAMP, CFAP251, DAPL1, ACADL, LRRC36, PGA3, PPP1R17, SLN, BIRC3, SLIT1, TSPAN2, ADTRP, RBP4, ATOH7, RTP1, LAIR2, SPRR2G, RIPOR2, BAIAP3, KRT1, ZNF831, OLFML2B, C1QL1
Column: 41467_2018_3811_MOESM3_ESM.xlsx-AHBA_n6_diffExpr_Cort_Counts-VentAttn
Caption: 2587, somato/motor = 532, ventral attention = 30, dorsal attention = 39, control = **1**  Supplementary Data 1

Genes (35): LGALS1, ONECUT3, ELMO3, GPR20, CTXN3, RILP, ANKRD30A, HAPLN4, SKAP1, EPN3, SV2C, SHD, SYT2, COL5A2, ASGR2, CCDC39, DHRS7C, AKR1C4, HTR1E, SCN1B, ELSPBP1, SLCO2A1, PHLDA2, TNNT2, ONECUT2, TPBG, TESPA1, SLC67A1, SLC39A2, GALNTL5, GAL, DENND2D, HOXA13, GPX3, LCP2
Column: 41467_2018_3811_MOESM3_ESM.xlsx-AHBA_n6_diffExpr_Cort_Counts-DorsAttn
Caption: 2587, somato/motor = 532, ventral attention = 30, dorsal attention = 39, control = **1**  Supplementary Data 1

Genes (493): GDPD1, PTGS1, SHD, ACAN, TMEM139, FAM43A, HMBS, USH1C, CD44, SYT2, MYLK2, PLA2R1, AMDHD1, PELI3, OSBPL3, IGSF5, ANXA6, C17orf75, RAMP3, CORO6, MAGI3, TMEM14C, BACE2, EMILIN2, ITGA8, FNDC4, DCSTAMP, CCNI, PLEKHH2, SH3BGRL, ULK3, MID2, SMYD2, MOBP, FBXO32, PLBD1, FGF9, CABP1, CCDC39, VILL, EIF5A2, KREMEN2, PIF1, FAM135B, IGFLR1, TMEM145, QDPR, STS, NDUFA12, PAQR6, PCGF1, SYT12, PPARGC1A, DMRTC2, HS3ST5, IDH3G, SIX4, PEPD, ABTB2, SLC25A12, AS3MT, RELL1, GLS2, CDK2AP1, CYB5R4, KCTD9, RP9, RNF157, DYNLT5, PPTC7, PLCB4, TRMT61B, LUZP1, ABHD6, TMEM229B, MED11, ENPP6, MAMDC2, POTEF, PHLDB2, FBXO33, SEMA7A, CDR2L, HIBADH, LURAP1L, ATP1A4, EPN3, MICA, FEV, TRMT10A, CPXM2, TMT1B, MTX3, GJC2, RET, ANKRD62, SLC38A1, ASAP2, MTTP, TSLIG1, KCNAB3, FNTB, DUS1L, COX7A1, TEAD4, SPRING1, FCHSD1, RHBDL3, KCNA2, SLC7A1, LRRC63, C11orf52, DPP4, AK2, SV2C, ZYX, ACSL6, CPS1, KCNN4, DNAI3, MITF, TRAK2, CERK, THAP10, MTMR2, MYLK, LAG3, RFX5, DENND1B, DMRT3, STAC2, SPARCL1, MREG, ANKH, ZNF385A, GLCCI1, HMSD, C4orf33, LDB3, MAP9, CTSZ, SLC16A3, MGARP, DCUN1D2, POLR3G, SLCO4A1, CORO2A, LIPC, SPOCD1, TDO2, SIAE, AEN, CSN1S1, PVALB, DNAH10, GPR158, RRS1, SPAG4, TMEM273, GBE1, HES6, COMP, INA, PCLAF, TMEM184A, ANK1, PLCH1, SYNE4, CELF2, ELMO3, SACK1D, GPX8, QRFPR, SPP1, AIRE, DMRT2, MBOAT1, TGM1, PSMD12, OSBPL6, ALDH1B1, NOX4, SLFN5, ENTREP3, TBC1D19, CRABP1, FGD5, RAB37, NKX3-1, HSD11B1, CNDP1, GMPR, ROPN1L, NGFR, TMEM45B, ANKRD42, CAMK2G, MMP15, SKIDA1, SLC25A5, SYT15, CDKN2C, DPYS, CADPS2, ADO, E2F1, DAPP1, PSMD6, TNF, DDX11, CDH7, ALX3, NARS1, ESRRG, PRSS56, CRISPLD1, PBX3, NDUFB9, FAM78A, CORO7, CPLX1, ITGA7, SBSN, DHRS7, AKAIN1, PRIM1, TMCC2, LGALS8, FEZF1, EEF1E1, SLC5A11, PPP1R3B, NEB, SPINK8, HAPLN4, AFF1, LYPD5, ONECUT3, MPC1, PCSK1, KCNC3, KANK4, TRPT1, ESRRA, KCNA3, CLEC2L, TNFRSF12A, TANC1, RILP, SPSB1, MYH7B, CAPN1, COQ10B, MADCAM1, DCAF8L2, FYRD1, TMEM184C, LMOD3, CDH6, SAV1, RCAN2, GBP2, GOLGA7B, ACVR1C, IFIH1, BTN3A3, PAQR9, NEXN, NUDT8, SLC47A1, ERMP1, HSPA4L, INHBA, EMB, EDNRA, SCN1B, SYAP1, NRG1, B3GALNT2, CCDC150, VSTM1, CKAP2, SLC25A15, NT5M, VWA2, RELL2, HS3ST1, SYT3, KCNH6, ADGRL4, RELT, ADM, NEFL, HSPB6, TNNT2, TMEM132C, LCP2, MGST2, RAD54B, PTGR1, BID, CCDC146, P2RX6, HAPLN2, ITM2A, PDE4A, STC2, FLT3, TCAF2, SLC22A23, TIFA, DMBT1, SRL, ZNF503, DNAJC22, FAM167B, GAS2, SCLY, FAM131B, TRMT2B, EIF4E1B, PANX2, TRPC3, MOGAT1, SYCP2, IDI2, LGI2, SCRT1, NEFH, KLF9, FABP6, PC, USP45, GNA14, ADCY9, MPP1, SLC4A2, SDSL, ACHE, TTC29, ANXA5, COTL1, LGALS1, MRGPRF, PIP4P2, LPAR2, LGALS2, GAL, KCNA5, LAIR2, PCP4, PXDNL, TMEM196, KLK6, GLRX2, IL17RE, DSCC1, DEXI, DHRS7C, ST8SIA1, OIP5, CRYGD, NFKBIZ, SPART, SLC24A2, CMYA5, POSTN, IGFBP2, HCN1, ITGA11, MTCL1, ANXA13, CLEC4M, NFE2L3, PLCD4, LIMK1, JDP2, STARD5, AIFM3, GPR108, UGP2, ELOVL1, HOXB2, FHDC1, DIRAS1, ZNF385D, SLC35A4, FAM216A, SLC25A25, UBL3, THBS4, LRRC38, LAPTM4B, SLC17A6, SERTAD4, PTX3, NME7, ONECUT2, KCNC1, ST3GAL6, PCP4L1, PRCP, COL7A1, KCNJ8, PCDH12, SPTSSB, NFIC, CUX1, GSTT1, ITPR3, CD163L1, VAMP1, HERC6, PRR16, SPHK2, KCNA1, MCF2, TRPV5, MTFP1, PCTP, SLC16A6, THEMIS, NRIP2, HDDC2, NUDT5, LMLN, EML2, HMMR, ASPNAT, DCPH1, TLE2, TPBG, ECM1, CHGA, GUCA2B, BEND6, MYOF, PLA2G3, TESC, ZFYVE19, RARRES1, SPTBN5, ACYP2, NXPH3, GARIN5A, SNX24, PRMT7, CRTAC1, RCCD1, IFT57, GNGT2, ABCC3, VAV3, ARHGAP9, ARHGEF16, SOHLH1, KNG1, CDS1, TNFRSF21, ATP1A3, TSPAN8, CPPED1, DLK1, ATP1A1, PIP5KL1, ABHD12, MAGEL2, EEPD1, SETD7, TEX26, ASB13, MDH1, SLC39A13, TTC39A, RASSF2, ALDOC, TRADD, TMEM52B, CLEC11A, PTPRH, ANKRD29, TRIM58, PIK3CG, HR, TLCD3B, BICDL2, ATP1B1, RIMKLA, RAB11FIP5, FRAT1, SPATA22, NT5DC1, GJB1
Column: 41467_2018_3811_MOESM3_ESM.xlsx-AHBA_n6_diffExpr_Cort_Counts-SomMot
Caption: 2587, somato/motor = 532, ventral attention = 30, dorsal attention = 39, control = **1**  Supplementary Data 1

Paper: PMC5897339 (part 2 of 4)
